Paper: PMC3149562
Gene lists read by software from the paper's tables and supplementary files (Rummagene). Names were converted to human gene symbols, whatever the organism studied; row order is not kept.

Column: 1747-1028-6-15.nxml--Substrate; 1747-1028-6-15.nxml--SUBSTRATE
Caption: all subtypes of linker histone H1 have very high potential for O-β-GlcNAc modification Table **3**  Proposed Ser/Thr residues for interplay of phosphorylation and O-β-GlcNAc modification in different subtypes of linker histone H1 in Homo sapiensH1.1H1.2H1.3H1.4H1.5H1.0H1.TH1ooH1.X
Genes (7): H1-3, H1-8, H1-2, H1-0, H1-5, H1-1, H1-4

Column: 1747-1028-6-15.nxml--Histone_H1_Sub-types
Genes (5): H1-2, H1-4, H1-5, H1-3, H1-1
